Source: Rummagene, which extracts columns of genes from supplementary tables. Genes are given as human symbols even where the study used another organism, and not in the table's order.

Genes (18): CSF3R, ASXL1, GATA1, CREBBP, GATA2, EZH2, IDH1, EP300, ETV6, CBL, JAK2, DNMT3A, FLT3, IDH2, CUX1, CEBPA, KIT, BCOR
Column: jci-134-172468-s183.pdf-6-Unnamed_0

Genes (15): KMT2D, SRSF2, RUNX1, PTPN11, U2AF1, PHF6, TET2, SF3B1, SETBP1, NPM1, TP53, KRAS, WT1, NRAS, ZRSR2
Column: jci-134-172468-s183.pdf-7-Unnamed_0

Paper: PMC11014670
